Gene lists read by software from the paper's tables and supplementary files (Rummagene). Names were converted to human gene symbols, whatever the organism studied; row order is not kept.

Genes (6): KRT5 KRT7 KRT3 KRT9 KRT4 KRT1
Column: fpls-14-1121811.nxml--Cluster
Caption: of genetic differentiation, the ADMIXTURE software was used to calculate pairwise Fst values ( **Table 1**)  Fst values between estimated populationsK1K2K3K4K5K6K7K8K9

Paper: PMC10208073
